Paper: PMC11898302
Source: Rummagene, which extracts columns of genes from supplementary tables. Genes are given as human symbols even where the study used another organism, and not in the table's order.

Column: thnov15p2757s1.pdf-7-Gene
Genes (5): ALYREF GAPDH SRSF2 SRSF6 YBX1
